Paper: PMC11387180 (part 1 of 3)
Source: Rummagene, which extracts columns of genes from supplementary tables. Genes are given as human symbols even where the study used another organism, and not in the table's order.

Column: DataSheet2.XLSX-qRT_PCR-Unnamed_2
Genes (6): ALPI, CHGA, GAPDH, LGR5, LYZ, MUC2

Column: DataSheet2.XLSX-RNA-seq_Biopy-6_Differentially_expressed_proteins_detected_in_RNA-seq_data_of_biopsies_after_gluten_free_diet_and_post_gluten_challenge
Genes (485): ABCA10, ABCB1, ABCC2, ABCG1, ABCG5, ABHD2, ABHD6, ACADM, ACAT1, ACE, ACE2, ACKR4, ACO2, ACOT7, ACOX1, ACSF2, ACSL5, ADGRB3, ADH4, ADI1, AGMO, AGR2, AK1, AKR7L, ALDOB, ANAPC7, ANGPTL4, ANLN, ANO5, ANPEP, ANXA13, AOC1, APOA1, APOA4, APOB, APOC3, APOL6, APOLD1, AQP10, ARHGAP8, ARL14, ASAH2, ASPM, ATP1B3, ATP2B1, ATP8B2, BANK1, BICD1, BIRC3, BRIP1, BST1, BST2, BTBD8, BTD, BTG1, BUB1, C19orf33, CACNA1D, CALM1, CAMK2N1, CAPN13, CARD16, CASP1, CCDC138, CCDC152, CCL5, CCND1, CCNG2, CCT2, CD24, CD36, CD3G, CD63, CD68, CD82, CDC20, CDCA8, CDHR2, CDHR5, CDK1, CDK6, CDKN1A, CEACAM1, CENPE, CENPF, CENPU, CENPX, CEP55, CERK, CFI, CIDEB, CIDEC, CIITA, CLDN4, CLSPN, CLSTN2, CMBL, CMPK2, CNGA1, COL25A1, COL4A5, CREB3L3, CTSE, CXCL14, CYBA, CYP2C9, CYP3A4, CYP3A5, CYP4F3, DACH2, DAPK2, DCC, DDHD1, DDX60, DEPDC1, DEPDC7, DERL3, DLGAP5, DMBT1, DNAH14, DNAJA1, DNAJC10, DOCK2, DUSP6, DUT, E2F5, E2F8, EAF2, ECHDC2, EEFSEC, EEPD1, EGLN3, EIF4EBP2, ELAPOR1, ENO1, ENPP2, ENPP3, EPB41L4B, EPCAM, EPHB2, EPHX1, EPN1, EPSTI1, ERBIN, ERI1, ETV7, F11, F2RL1, FAHD1, FAM13A, FAM184A, FAM3D, FBP1, FBRSL1, FCRL5, FGL2, FHL2, FKBP11, FLVCR1, FMO5, FOLH1, FOSL2, FOXM1, G6PC1, GALNT6, GATAD1, GATM, GBP1, GBP2, GBP4, GBP5, GCLM, GCNT4, GGCT, GPA33, GPAT3, GPC6, GPX4, GRAMD1B, GRB10, GTF2E2, H1-5, H2AZ1, HACL1, HERC4, HGD, HHLA2, HKDC1, HLA-B, HLA-C, HLA-E, HMGB2, HMGCS2, HMMR, HPGD, HRH2, HSD17B11, HSP90AA1, HSP90B1, HSPA5, HSPBP1, HSPH1, IDH2, IFI27, IFI27L1, IFI30, IFI44L, IFITM1, IFITM3, IFNLR1, IGFBP2, IGSF23, IL32, IL6R, IRF1, IRS2, ISG15, ISG20, ITGA2, ITM2B, ITM2C, IYD, JAK2, KAZN, KCNIP4, KCNQ1, KIF12, KIF14, KIF18B, KIF20B, KIF23, KIF4A, KLF4, KLHL24, KNTC1, KPNA2, KRT20, KRT8, LAMA3, LAMB3, LAP3, LCT, LDHA, LDHB, LGALS9, LITAF, LPL, LRRC59, LSR, MAF, MANF, MAOB, MAPRE1, MATN2, MCM4, MCM5, MDK, MEP1B, MFSD8, MKI67, MLXIPL, MME, MPHOSPH9, MS4A10, MS4A18, MS4A8, MT1G, MTARC2, MUC13, MUC2, MXD1, MXI1, MYO7B, MYZAP, MZB1, NAA15, NCAPG, NCOA4, NDC1, NDUFA6, NELFE, NELL2, NHS, NIBAN1, NLGN4X, NLRC5, NOP56, NOS2, NRG1, NRG3, NRXN1, NUF2, OAS1, OAS3, OAT, ODC1, OGG1, OLFM4, OXCT1, PALS1, PAQR7, PARP14, PARP9, PBX1, PCK1, PCK2, PCNA, PDIA3, PDIA4, PDIA6, PDK4, PDZK1, PEX11A, PFKFB4, PHLPP2, PHYH, PIM2, PLA2G12B, PLA2R1, PLAAT4, PLAC8, PLEK, PLIN2, PLOD2, POLQ, POMP, PPARG, PPARGC1A, PRAP1, PRC1, PRDM1, PRKAB2, PRKCB, PRKD1, PRKG2, PRKN, PRSS12, PSMB8, PSMB9, PSME2, PTGR1, PTH2R, PTPN1, PTPRR, PUS7L, PYCARD, RAB17, RAI14, RAN, RASSF6, REG4, RETREG1, RETSAT, RGMB, RGS2, RHEX, RHOBTB2, RHOC, RIOK3, RNASEH2B, RNF128, RNF5, ROR1, RSAD2, RTTN, RUNDC3B, S100A11, S100A16, SAMD5, SAMD9L, SARM1, SAT2, SBDS, SCTR, SDCBP2, SDF2L1, SECTM1, SELENOP, SEMA3D, SFXN3, SHMT1, SI, SKIL, SLA, SLC12A2, SLC13A2, SLC15A1, SLC17A4, SLC19A1, SLC19A3, SLC25A21, SLC25A28, SLC28A1, SLC28A2, SLC2A12, SLC2A2, SLC30A10, SLC36A1, SLC38A1, SLC39A10, SLC39A4, SLC46A1, SLC4A7, SLC5A1, SLC5A11, SLC5A12, SLC5A9, SLC6A19, SLC6A4, SLC7A6, SLC9A7, SLIT2, SMIM24, SMOC2, SNAP23, SNRNP40, SORBS1, SORD, SP140, SPINK4, SSRP1, ST6GAL1, STARD4, STAT1, STON2, STOX2, SULT1B1, SULT2A1, SYBU, SYNE1, TAP1, TAP2, TBC1D2, TENT5C, TFF1, TFRC, THSD4, TLL1, TM4SF20, TM4SF4, TM4SF5, TMBIM1, TMC5, TMEM200A, TMEM220, TMEM258, TNFRSF17, TNIP3, TOGARAM1, TOMM40, TOP2A, TRAM2, TRANK1, TREH, TRHDE, TRIM15, TRIM31, TRMT61B, TRPM6, TSHZ1, TSHZ3, TSPAN1, TSPO, TUBA1B, TXNDC5, UACA, UBC, UBD, UBE2L6, UBL5, UGCG, UGT2A3, UGT2B7, UHRF1, UNC5D, VILL, VNN1, WARS1, WARS2, XAF1, XBP1, XRCC4, ZC3H12C, ZNF280D, ZNRF3

Column: DataSheet2.XLSX-RNA-seq_Biopy-Unnamed_1; DataSheet2.XLSX-RNA-seq_Biopy-Unnamed_11
Genes (484): ABCA10, ABCB1, ABCC2, ABCG1, ABCG5, ABHD2, ABHD6, ACADM, ACAT1, ACE, ACE2, ACKR4, ACO2, ACOT7, ACOX1, ACSF2, ACSL5, ADGRB3, ADH4, ADI1, AGMO, AGR2, AK1, AKR7L, ALDOB, ANAPC7, ANGPTL4, ANLN, ANO5, ANPEP, ANXA13, AOC1, APOA1, APOA4, APOB, APOC3, APOL6, APOLD1, AQP10, ARHGAP8, ARL14, ASAH2, ASPM, ATP1B3, ATP2B1, ATP8B2, BANK1, BICD1, BIRC3, BRIP1, BST1, BST2, BTBD8, BTD, BTG1, BUB1, C19orf33, CACNA1D, CALM1, CAMK2N1, CAPN13, CARD16, CASP1, CCDC138, CCDC152, CCL5, CCND1, CCNG2, CCT2, CD24, CD36, CD3G, CD63, CD68, CD82, CDC20, CDCA8, CDHR2, CDHR5, CDK1, CDK6, CDKN1A, CEACAM1, CENPE, CENPF, CENPU, CEP55, CERK, CFI, CIDEB, CIDEC, CIITA, CLDN4, CLSPN, CLSTN2, CMBL, CMPK2, CNGA1, COL25A1, COL4A5, CREB3L3, CTSE, CXCL14, CYBA, CYP2C9, CYP3A4, CYP3A5, CYP4F3, DACH2, DAPK2, DCC, DDHD1, DDX60, DEPDC1, DEPDC7, DERL3, DLGAP5, DMBT1, DNAH14, DNAJA1, DNAJC10, DOCK2, DUSP6, DUT, E2F5, E2F8, EAF2, ECHDC2, EEFSEC, EEPD1, EGLN3, EIF4EBP2, ELAPOR1, ENO1, ENPP2, ENPP3, EPB41L4B, EPCAM, EPHB2, EPHX1, EPN1, EPSTI1, ERBIN, ERI1, ETV7, F11, F2RL1, FAHD1, FAM13A, FAM184A, FAM3D, FBP1, FBRSL1, FCRL5, FGL2, FHL2, FKBP11, FLVCR1, FMO5, FOLH1, FOSL2, FOXM1, G6PC1, GALNT6, GATAD1, GATM, GBP1, GBP2, GBP4, GBP5, GCLM, GCNT4, GGCT, GPA33, GPAT3, GPC6, GPX4, GRAMD1B, GRB10, GTF2E2, H1-5, H2AZ1, HACL1, HERC4, HGD, HHLA2, HKDC1, HLA-B, HLA-C, HLA-E, HMGB2, HMGCS2, HMMR, HPGD, HRH2, HSD17B11, HSP90AA1, HSP90B1, HSPA5, HSPBP1, HSPH1, IDH2, IFI27, IFI27L1, IFI30, IFI44L, IFITM1, IFITM3, IFNLR1, IGFBP2, IGSF23, IL32, IL6R, IRF1, IRS2, ISG15, ISG20, ITGA2, ITM2B, ITM2C, IYD, JAK2, KAZN, KCNIP4, KCNQ1, KIF12, KIF14, KIF18B, KIF20B, KIF23, KIF4A, KLF4, KLHL24, KNTC1, KPNA2, KRT20, KRT8, LAMA3, LAMB3, LAP3, LCT, LDHA, LDHB, LGALS9, LITAF, LPL, LRRC59, LSR, MAF, MANF, MAOB, MAPRE1, MATN2, MCM4, MCM5, MDK, MEP1B, MFSD8, MKI67, MLXIPL, MME, MPHOSPH9, MS4A10, MS4A18, MS4A8, MT1G, MTARC2, MUC13, MUC2, MXD1, MXI1, MYO7B, MYZAP, MZB1, NAA15, NCAPG, NCOA4, NDC1, NDUFA6, NELFE, NELL2, NHS, NIBAN1, NLGN4X, NLRC5, NOP56, NOS2, NRG1, NRG3, NRXN1, NUF2, OAS1, OAS3, OAT, ODC1, OGG1, OLFM4, OXCT1, PALS1, PAQR7, PARP14, PARP9, PBX1, PCK1, PCK2, PCNA, PDIA3, PDIA4, PDIA6, PDK4, PDZK1, PEX11A, PFKFB4, PHLPP2, PHYH, PIM2, PLA2G12B, PLA2R1, PLAAT4, PLAC8, PLEK, PLIN2, PLOD2, POLQ, POMP, PPARG, PPARGC1A, PRAP1, PRC1, PRDM1, PRKAB2, PRKCB, PRKD1, PRKG2, PRKN, PRSS12, PSMB8, PSMB9, PSME2, PTGR1, PTH2R, PTPN1, PTPRR, PUS7L, PYCARD, RAB17, RAI14, RAN, RASSF6, REG4, RETREG1, RETSAT, RGMB, RGS2, RHEX, RHOBTB2, RHOC, RIOK3, RNASEH2B, RNF128, RNF5, ROR1, RSAD2, RTTN, RUNDC3B, S100A11, S100A16, SAMD5, SAMD9L, SARM1, SAT2, SBDS, SCTR, SDCBP2, SDF2L1, SECTM1, SELENOP, SEMA3D, SFXN3, SHMT1, SI, SKIL, SLA, SLC12A2, SLC13A2, SLC15A1, SLC17A4, SLC19A1, SLC19A3, SLC25A21, SLC25A28, SLC28A1, SLC28A2, SLC2A12, SLC2A2, SLC30A10, SLC36A1, SLC38A1, SLC39A10, SLC39A4, SLC46A1, SLC4A7, SLC5A1, SLC5A11, SLC5A12, SLC5A9, SLC6A19, SLC6A4, SLC7A6, SLC9A7, SLIT2, SMIM24, SMOC2, SNAP23, SNRNP40, SORBS1, SORD, SP140, SPINK4, SSRP1, ST6GAL1, STARD4, STAT1, STON2, STOX2, SULT1B1, SULT2A1, SYBU, SYNE1, TAP1, TAP2, TBC1D2, TENT5C, TFF1, TFRC, THSD4, TLL1, TM4SF20, TM4SF4, TM4SF5, TMBIM1, TMC5, TMEM200A, TMEM220, TMEM258, TNFRSF17, TNIP3, TOGARAM1, TOMM40, TOP2A, TRAM2, TRANK1, TREH, TRHDE, TRIM15, TRIM31, TRMT61B, TRPM6, TSHZ1, TSHZ3, TSPAN1, TSPO, TUBA1B, TXNDC5, UACA, UBC, UBD, UBE2L6, UBL5, UGCG, UGT2A3, UGT2B7, UHRF1, UNC5D, VILL, VNN1, WARS1, WARS2, XAF1, XBP1, XRCC4, ZC3H12C, ZNF280D, ZNRF3

Column: DataSheet2.XLSX-RNA-seq_Biopy-Unnamed_9
Genes (378): ABCA10, ABCC2, ABCG5, ABHD6, ACADM, ACAT1, ACE, ACKR4, ACO2, ACOT7, ACOX1, ACSF2, ADH4, ADI1, AGMO, AGR2, AK1, AKR7L, ALDOB, ANAPC7, ANGPTL4, ANLN, ANO5, AOC1, APOA1, APOA4, APOB, APOC3, APOL6, AQP10, ARHGAP8, ASAH2, ASPM, ATP1B3, ATP8B2, BANK1, BICD1, BIRC3, BST1, BST2, BTBD8, BTD, BTG1, BUB1, C19orf33, CAMK2N1, CAPN13, CARD16, CASP1, CCDC138, CCDC152, CCL5, CCND1, CCNG2, CCT2, CD24, CD36, CD3G, CD68, CDC20, CDCA8, CDHR5, CDK1, CENPE, CENPF, CENPU, CEP55, CERK, CFI, CIDEB, CIITA, CLSPN, CLSTN2, CMBL, CMPK2, CNGA1, COL25A1, COL4A5, CTSE, CYBA, CYP2C9, CYP3A4, CYP3A5, CYP4F3, DACH2, DAPK2, DCC, DDX60, DEPDC1, DEPDC7, DERL3, DLGAP5, DNAJA1, DNAJC10, DOCK2, DUSP6, DUT, E2F5, E2F8, EAF2, ECHDC2, EGLN3, EIF4EBP2, ENO1, ENPP2, ENPP3, EPHX1, EPN1, EPSTI1, ERI1, ETV7, F11, FAM13A, FAM184A, FAM3D, FBP1, FBRSL1, FCRL5, FGL2, FKBP11, FMO5, FOSL2, FOXM1, G6PC1, GALNT6, GATAD1, GATM, GBP1, GBP2, GBP4, GBP5, GCLM, GCNT4, GGCT, GPA33, GPX4, GRAMD1B, GRB10, H1-5, H2AZ1, HACL1, HGD, HHLA2, HKDC1, HLA-B, HLA-C, HLA-E, HMGB2, HMGCS2, HMMR, HRH2, HSD17B11, HSP90AA1, HSP90B1, HSPA5, HSPBP1, HSPH1, IDH2, IFI27, IFI27L1, IFI30, IFI44L, IFITM1, IFITM3, IGFBP2, IGSF23, IL32, IL6R, IRF1, IRS2, ISG15, ISG20, ITM2C, IYD, JAK2, KAZN, KCNIP4, KIF12, KIF14, KIF18B, KIF20B, KIF23, KIF4A, KLHL24, KNTC1, KPNA2, KRT20, KRT8, LAMB3, LAP3, LCT, LDHB, LGALS9, LPL, LRRC59, MAF, MANF, MAOB, MAPRE1, MATN2, MCM4, MCM5, MEP1B, MKI67, MLXIPL, MME, MS4A10, MS4A18, MS4A8, MT1G, MTARC2, MUC2, MXI1, MYO7B, MYZAP, MZB1, NCAPG, NDC1, NELFE, NELL2, NHS, NLGN4X, NLRC5, NOP56, NOS2, NRG1, NRG3, NRXN1, NUF2, OAS1, OAS3, OAT, ODC1, OGG1, OXCT1, PAQR7, PARP14, PARP9, PBX1, PCK1, PCNA, PDIA3, PDIA4, PDIA6, PDK4, PDZK1, PEX11A, PFKFB4, PHLPP2, PIM2, PLA2R1, PLAAT4, PLEK, PLIN2, PLOD2, POLQ, PPARGC1A, PRAP1, PRC1, PRDM1, PRKAB2, PRKCB, PRKD1, PRKG2, PRKN, PRSS12, PSMB8, PSMB9, PSME2, PTGR1, PTH2R, PTPN1, PUS7L, PYCARD, RAB17, RAN, RASSF6, REG4, RETREG1, RGMB, RHEX, RHOBTB2, RNF128, RSAD2, RTTN, RUNDC3B, S100A11, S100A16, SAMD9L, SARM1, SCTR, SDF2L1, SELENOP, SEMA3D, SFXN3, SHMT1, SI, SLA, SLC13A2, SLC15A1, SLC17A4, SLC19A1, SLC19A3, SLC25A28, SLC28A1, SLC28A2, SLC2A12, SLC2A2, SLC38A1, SLC39A10, SLC46A1, SLC4A7, SLC5A1, SLC5A11, SLC5A12, SLC5A9, SLC6A4, SLC7A6, SLC9A7, SMOC2, SNAP23, SNRNP40, SORD, SP140, SPINK4, SSRP1, ST6GAL1, STARD4, STAT1, STON2, SULT1B1, SULT2A1, TAP1, TAP2, TBC1D2, TENT5C, TFF1, TFRC, THSD4, TM4SF20, TM4SF4, TM4SF5, TMEM200A, TMEM220, TMEM258, TNFRSF17, TNIP3, TOMM40, TOP2A, TRAM2, TRANK1, TREH, TRHDE, TRIM31, TRMT61B, TRPM6, TSHZ1, TSPAN1, TSPO, TUBA1B, TXNDC5, UBC, UBD, UBE2L6, UBL5, UGCG, UGT2A3, UGT2B7, UHRF1, UNC5D, VILL, VNN1, WARS1, WARS2, XAF1, XBP1, XRCC4, ZC3H12C

Column: DataSheet2.XLSX-RNA-seq_Biopy-Unnamed_19
Genes (8): ACAT1, BRIP1, NOS2, NRXN1, PLAC8, SAT2, TAP2, TSPO

Column: DataSheet2.XLSX-Proteomics_biopsy-Unnamed_1
Genes (439): AADAC, ABAT, ABCD1, ABCD3, ABHD14B, ABHD6, ACAA1, ACAA2, ACAD11, ACADM, ACADS, ACADSB, ACADVL, ACAT1, ACE, ACO1, ACO2, ACOT1, ACOT7, ACOX1, ACSF2, ACSL5, ACSS1, ACY1, ADA, ADH4, ADH6, ADIRF, ADSS2, AHCYL1, AIFM1, AK2, AKR1A1, AKR1B10, AKR7A2, AKR7A3, ALDH1A1, ALDH3A2, ALDH7A1, ALDH9A1, ALDOA, ALDOB, ALDOC, ALPI, ANK3, ANO10, ANXA1, ANXA13, ANXA6, AP1M2, APOA4, APOB, APOC3, APPL2, ATP1A1, ATP5PB, ATP5PO, BDH2, BKGD, BOLA2, BPHL, BPNT1, BTF3, BZW2, CACYBP, CASP1, CAT, CBR1, CBR3, CCAR2, CCDC124, CCT4, CCT5, CDH17, CDHR5, CES2, CHD4, CHMP4A, CKAP4, CMBL, CMPK1, CNOT1, CORO1A, CPS1, CPT1A, CPT2, CRAT, CROT, CRYL1, CRYZ, CSDE1, CSK, CTSS, CYB5A, CYP27A1, CYP2C9, CYP3A4, CYP3A5, CYP4F2, DDAH1, DDX21, DDX39A, DDX3X, DECR1, DEFA3, DGAT1, DGKA, DHRS7, DLST, DNAJC11, DPYSL2, DUT, ECH1, ECHDC2, ECHS1, ECI1, ECPAS, EEF1D, EEF1G, EEF2, EHHADH, EIF2A, EIF3C, EIF3F, EIF3I, EIF3L, EIF4A1, EIF4A3, EIF4H, ELAVL1, ENTPD5, EPB41L3, EPHX1, EPHX2, EPS8L2, ESPN, ESYT1, ETF1, ETFA, ETFB, ETFDH, FABP1, FABP2, FAH, FAHD1, FAHD2A, FAM3D, FASN, FAU, FBP1, FDX1, FH, FKBP11, FMO5, G3BP1, GALK1, GALM, GALT, GART, GBF1, GCHFR, GCN1, GDA, GFUS, GGACT, GLG1, GLO1, GLOD4, GLUD1, GMPPB, GOLM1, GPD1, GPT, GSR, GSTA1, GSTK1, HACL1, HADH, HADHA, HADHB, HAGH, HDHD3, HEBP1, HEPH, HID1, HMGCS2, HMOX1, HNRNPDL, HNRNPF, HNRNPH1, HNRNPR, HSD17B2, HSD17B4, HSDL2, HSP90AA1, HSP90AB1, HSPA8, HSPH1, HYOU1, IARS1, IDH1, IDNK, ILF2, ILK, IMPDH2, IPO5, IQGAP1, IQGAP2, ITGA6, ITGB4, KHK, KLC4, KPNB1, LAMTOR1, LBR, LCP1, LDHB, LETM1, LGALS3BP, LGALS9, LHPP, LIPA, LMNB1, LPCAT3, LYN, MAGOH, MAGOHB, MAOA, MAOB, MAPK3, MBOAT7, MCM2, MCM3, MCM4, MCM5, MCM6, MCM7, ME1, MISP3, MOGAT2, MPP1, MPST, MRPL13, MRPL4, MSN, MTARC2, MTCH2, MTHFD1, MTTP, MVP, NACA, NAP1L1, NDRG1, NDUFA2, NDUFS1, NECTIN2, NOP2, OAT, OGDH, OTC, P4HB, PABPC1, PAICS, PARP1, PBLD, PCBP1, PCK1, PCK2, PCNA, PDIA6, PDK3, PDLIM2, PDLIM5, PDXP, PEBP1, PECR, PEPD, PFDN1, PFDN2, PFKFB2, PFN1, PGRMC2, PIGR, PKLR, PLA2G12B, PLGRKT, PLIN3, POF1B, POR, PRDX1, PRG2, PRKDC, PRPF8, PSMA1, PSMA4, PSMC2, PSMD2, PTER, PTGR1, RAC2, RACK1, RAN, RBM3, RBM39, RBMX, RBP2, RCC2, REEP6, RIDA, RMDN3, RNF213, RNPEP, RPL10, RPL10A, RPL11, RPL12, RPL13, RPL13A, RPL14, RPL21, RPL23A, RPL24, RPL27A, RPL28, RPL3, RPL30, RPL35A, RPL4, RPL5, RPL6, RPL7, RPLP0, RPS13, RPS14, RPS16, RPS19, RPS20, RPS21, RPS28, RPS3A, RPS4X, RPS5, RPS6, RPS8, RPS9, RPSA, RUVBL2, S100A4, S100A9, SACM1L, SAR1B, SCIN, SCP2, SDHA, SDHB, SEC23A, SEC24D, SELENBP1, SFXN1, SFXN3, SHMT1, SHMT2, SKP1, SLC25A1, SLC25A15, SLC25A20, SLC25A3, SLC27A4, SLC2A2, SLC2A5, SLC5A1, SMIM20, SMIM24, SMPD3, SMS, SND1, SNRPA, SNRPD3, SNW1, SORD, SPTLC2, SRRM2, SRSF2, SSR4, SSRP1, STAT1, STAT3, STIP1, SUCLA2, SUCLG2, SULT1A4, SULT1B1, SULT2A1, SURF4, SYNCRIP, TAP1, TAP2, TAPBP, TBL1XR1, TBL2, TCERG1, TFG, TFRC, TGM2, TIMM13, TIMM8B, TKFC, TLN1, TMED3, TMEM256, TMPO, TMSB10, TPI1, TPM4, TREH, TRIM3, TST, TTC38, TUBA1A, TUBB, TUBG1, TUFM, TXNDC5, UBA5, UBAP2L, UBE2D3, UGT1A1, UGT2A3, UGT2B7, UQCR10, UQCRC2, USP10, VARS1, VDAC1, VIL1, VIM, WARS1, XRCC6, ZC3HAV1
